Paper: PMC8056535
Source: Rummagene, which extracts columns of genes from supplementary tables. Genes are given as human symbols even where the study used another organism, and not in the table's order.

Column: 13071_2021_4717_MOESM5_ESM.xlsx-Sheet1-Gene_name
Caption: across the patient RNA-Seq samples (Fig. 6c, gene names are listed in Additional file **5**)  Additional file 5: Table S4. Common 69 DEGs from microarray and RNA-Seq results across the patient RNA-Seq samples
Genes (68): AHNAK ALDH3A1 ALDH3B1 ATP1B1 BATF2 BMF BST2 CCL5 CHCHD10 CMPK2 CXCL10 CXCL11 CXCL8 CYBRD1 DDX60L DEFB1 DENND2A DKK3 DTX3L FABP5 FLRT3 GBP1 GBP2 GBP4 GCA HSH2D HSPA8 ID1 ID3 IFIH1 IFIT1 IFIT3 IFITM1 JUP KLHL24 KRT16 KRT17 KRT6A KRT81 LAD1 MT1H MX2 OAS1 OAS2 PARP9 PCSK9 PLSCR1 PNLIPRP3 PPARG RAB37 RGS2 RNASE4 RSAD2 RTP4 SAA1 SAMD9 SAMD9L SERPINA3 SOD2 SP100 SP110 ST3GAL5 TNFRSF12A TP53INP1 TRIM22 USP18 XAF1 YPEL3

Column: 13071_2021_4717_MOESM4_ESM.xlsx-data3-sig_H69_D_10_vs_H69_D_0-Gene_Symbol
Caption: a conservative approach to the microarray data obtained from the ESP-exposed H69 spheroids identified 2**4**  Additional file 4: Table S3. Differentially expressed genes in ESP-treated H69 spheroids
Genes (185): ABI3BP ABTB3 ACSS1 ADAM19 ADRA1B AHNAK AKR1B10 AKR1C2 AKR1C4 ALDH3A1 ALDH3B1 ALDH3B2 ANG ATP1B1 BATF2 BMF BNIP3L BST2 CAMK2B CASP1 CCL5 CD68 CD74 CDH3 CEMIP CHCHD10 CHORDC1 CMPK2 COBL CPA4 CRB3 CSRP2 CTSB CTSL CXCL10 CXCL11 CXCL14 CXCL8 CYBRD1 CYP2J2 DCAF11 DDX60L DEFB1 DENND2A DKK3 DNAJA4 DTX3L DUSP4 EPCAM FABP5 FBXO32 FGFBP1 FKBP4 FLRT3 FST GBP1 GBP2 GBP4 GCA GCLM GPX3 GRHL2 H2BC12 H3-3B HELZ2 HLA-DMA HLA-DMB HLA-DPA1 HLA-DRA HLA-DRB4 HMGB3 HSH2D HSP90AA1 HSPA1A HSPA1B HSPA8 HSPE1 HSPH1 ID1 ID3 IFIH1 IFIT1 IFIT3 IFITM1 ISG15 ITGA10 ITGB2 JUP KCNJ16 KLF2 KLHL24 KRT16 KRT17 KRT6A KRT6B KRT81 KYNU LAD1 LAP3 LFNG LIPG LTBP2 MAP2 MAP7 MARVELD3 MATK MLKL MMP7 MOCOS MPZL2 MSMO1 MT1G MT1H MX2 NEDD4L OAS1 OAS2 OLFML2A OVOL2 PARP9 PCSK9 PEG10 PER2 PI3 PLAAT2 PLAC8 PLSCR1 PNLIPRP3 PNPLA7 PPARG PPARGC1A PSMB9 PXDN RAB37 RASGRP3 RGS2 RNASE4 RPS24 RPS7 RSAD2 RTP4 S100A8 S100A9 S100P SAA1 SAA2 SAMD9 SAMD9L SAMSN1 SDSL SERPINA1 SERPINA3 SERPING1 SGPP2 SIPA1L2 SLC15A3 SLC27A2 SLC39A8 SOD2 SP100 SP110 SRGAP3 ST3GAL5 STAT1 STK39 SUN2 TAP1 TENT5A TF THBS1 TIPARP TMEM140 TNFRSF12A TP53INP1 TRIM22 TUBA4A TUBB3 UBE2L6 USP18 VEGFB XAF1 XKRX YPEL3 ZBP1 ZNF239
